Gene lists read by software from the paper's tables and supplementary files (Rummagene). Names were converted to human gene symbols, whatever the organism studied; row order is not kept.

Genes (5): DPEP1 TBXT LTF KLHL27 OCA2
Column: sensors-21-04497.nxml--Variables

Paper: PMC8271743
